Paper: PMC11101644
Source: Rummagene, which extracts columns of genes from supplementary tables. Genes are given as human symbols even where the study used another organism, and not in the table's order.

Column: 41540_2024_Article_378.nxml-Table_2-Gene
Genes (34): ANXA2 CCND1 CD44 CDH1 CDKN1A CTNNB1 EGFR HRAS KRAS LTBP1 MAPK1 MAPK14 MAPK3 MMP2 MMP3 MMP7 MMP9 MYC NFKB1 NFKB2 PAK2 SMAD2 SMAD3 SMAD4 SNAI1 STAT3 TGFB1 TGFBR1 TGFBR2 TP53 TWIST1 TWIST2 ZEB1 ZEB2

Column: 41540_2024_378_MOESM1_ESM.pdf-68-Approved_Symbol
Genes (18): ERRFI1 GDF15 MAP2K1 MAP2K3 MAP2K4 MDM2 MIEN1 MMP2 MMP3 MMP7 MMP9 MTA3 MTDH MTSS1 MUC1 NCOR1 NFKB1 NFKB2

Column: 41540_2024_378_MOESM1_ESM.pdf-68-ID
Genes (20): ERRFI1 GDF15 MAP2K1 MAP2K3 MAP2K4 MDM2 MIEN1 MMP2 MMP3 MMP7 MMP9 MTA3 MTDH MTSS1 MUC1 NCOR1 NFKB1 NFKB2 NOTCH1 NOTCH2

Column: 41540_2024_378_MOESM1_ESM.pdf-69-NOTCH_3
Genes (20): CD274 F2R FRK NOX4 NR4A1 OVOL1 OVOL2 PAK2 PHACTR1 PICK1 PIK3CA PSPC1 PTEN PTHLH RAC1 RACK1 RBM38 RHOC ROCK1 ROS1

Column: 41540_2024_378_MOESM1_ESM.pdf-69-HGNC_7883
Genes (21): CD274 F2R FRK NOTCH4 NOX4 NR4A1 OVOL1 OVOL2 PAK2 PHACTR1 PICK1 PIK3CA PSPC1 PTEN PTHLH RAC1 RACK1 RBM38 RHOC ROCK1 ROS1

Column: 41540_2024_378_MOESM1_ESM.pdf-70-Unnamed_0
Genes (13): BHLHE41 SETDB1 SIRT1 SKI SMAD2 SMAD3 SMAD4 SMAD7 SMURF1 SNAI1 SP1 STAT3 ZFYVE9

Column: 41540_2024_378_MOESM1_ESM.pdf-70-Unnamed_1; 41540_2024_378_MOESM1_ESM.pdf-70-Unnamed_3
Genes (22): BHLHE41 HRAS KRAS RAF1 RHOA RUNX2 SETDB1 SIRT1 SIX1 SKI SMAD2 SMAD3 SMAD4 SMAD7 SMURF1 SNAI1 SNAI2 SNAI3 SOX4 SP1 STAT3 ZFYVE9

Column: 41540_2024_378_MOESM1_ESM.pdf-71-Unnamed_1
Genes (18): ADAM17 LEF1 MAP3K7 PBK PMEPA1 TGFB1 TGFB2 TGFB3 TGFBR1 TGFBR2 TGFBR3 TNF TRAF2 TRAF5 TRAF6 TWIST1 TWIST2 USP4

Column: 41540_2024_378_MOESM1_ESM.pdf-71-Unnamed_3
Genes (17): ADAM17 LEF1 MAP3K7 PARD6A PBK PMEPA1 TGFB1 TGFBR1 TGFBR2 TGFBR3 TNF TRAF2 TRAF5 TRAF6 TWIST1 TWIST2 USP4

Column: 41540_2024_378_MOESM1_ESM.pdf-72-Unnamed_1; 41540_2024_378_MOESM1_ESM.pdf-72-Unnamed_3
Genes (20): AIF1 ANGPTL4 BTRC CDKN2B CTBP1 CTNNB1 FOS GRHL2 JUN PLA2G4A TJP1 USP11 USP15 USP19 WASF3 YAP1 YBX1 YWHAZ ZEB1 ZEB2

Column: 41540_2024_378_MOESM1_ESM.pdf-73-JUND; 41540_2024_378_MOESM1_ESM.pdf-73-HGNC_6206
Genes (21): AKT1 AKT2 AKT3 ANXA2 ARF6 ATF2 AXIN1 AXIN2 BCL2L11 CD44 CDC42 CEBPA CEBPB CEBPD CLCA2 EP300 FOSB ITGA5 ITGB3 MYC RNF111

Column: 41540_2024_378_MOESM1_ESM.pdf-74-CCNG2; 41540_2024_378_MOESM1_ESM.pdf-74-HGNC_1593
Genes (20): CCND1 CDH1 CLCA4 DACH1 DDX21 E2F5 EGFR ERBB2 ESR1 EZH2 FKBP1A FOXC2 FOXO1 FOXO3 MAPK1 MAPK3 PA2G4 PTK2 SOS1 SOS2

Column: 41540_2024_378_MOESM1_ESM.pdf-75-FOXO4
Genes (22): EHMT2 FOXQ1 FUT8 GATA3 GDF10 GLI1 GLI2 GLI3 GLI4 GRB2 GSC GSK3B HDAC1 HDAC3 HEY1 HIF1A HMGA1 HMGA2 HMOX1 KAT2A KAT2B SHC1

Column: 41540_2024_378_MOESM1_ESM.pdf-75-HGNC_7139
Genes (22): EHMT2 ERBB3 FOXQ1 FUT8 GATA3 GDF10 GLI1 GLI2 GLI3 GLI4 GRB2 GSC GSK3B HDAC1 HDAC3 HEY1 HIF1A HMGA1 HMGA2 HMOX1 KAT2A SHC1

Column: 41540_2024_378_MOESM1_ESM.pdf-76-JPT1
Genes (18): CHUK CXCL8 EIF2AK1 HOXD10 ID1 IGF1 IGF1R IL11 IL17A IL6 IL6R ILK JAG1 JAG2 KLF8 LBX1 LTBP1 RICTOR

Column: 41540_2024_378_MOESM1_ESM.pdf-76-HGNC_14569
Genes (19): CHUK CXCL8 EIF2AK1 HOXD10 ID1 IGF1 IGF1R IL11 IL17A IL6 IL6R ILK JAG1 JAG2 KLF8 LBX1 LCN2 LTBP1 RICTOR

Column: 41540_2024_378_MOESM1_ESM.pdf-77-Unnamed_0; 41540_2024_378_MOESM1_ESM.pdf-77-HNGC_Group
Genes (13): APC BCAR1 CDKN1A CHMP3 CSNK1A1 FZD2 MAPK14 MTA1 PLAU SRC SUZ12 TP53 TP63
